Gene lists read by software from the paper's tables and supplementary files (Rummagene). Names were converted to human gene symbols, whatever the organism studied; row order is not kept.

Genes (39): PPP1R37, PPP1R3A, PPP1R3B, PPP1R3C, PPP1R3D, PPP1R3E, PPP1R3F, PPP1R3G, PPP1R42, PPP1R7, PPP1R8, PPP1R9A, PPP1R9B, PPP2CA, PPP2CB, PPP2R1A, PPP2R1B, PPP2R2A, PPP2R2B, PPP2R2C, PPP2R2D, PPP2R3A, PPP2R3B, PPP2R3C, PPP2R5A, PPP2R5B, PPP2R5C, PPP2R5D, PPP2R5E, PPP3CA, PPP3CB, PPP3CC, PPP3R1, PPP3R2, PPP4C, PPP4R1, PPP4R2, PPP4R4, PTPA
Column: 41408_2023_863_MOESM2_ESM.pdf-398-PPP1R36
Caption: ~2-fold increase in global transcript abundance in diploid cells (Fig. 2a, b, Supplementary Figure **1**)  Supplementary Table 1

Genes (36): PPP6C, PPP6R1, PPP6R2, PPP6R3, PPRC1, PPT1, PPT2, PPTC7, PPWD1, PPY, PQBP1, PRAC1, PRADC1, PRAF2, PRAM1, PRAME, PRAMEF1, PRAMEF10, PRAMEF11, PRAMEF12, PRAMEF13, PRAMEF14, PRAMEF15, PRAMEF17, PRAMEF18, PRAMEF19, PRAMEF2, PRAMEF20, PRAMEF22, PRAMEF4, PRAMEF5, PRAMEF6, PRAMEF7, SLC66A1, SLC66A2, SLC66A3
Column: 41408_2023_863_MOESM2_ESM.pdf-399-PPP5D1
Caption: ~2-fold increase in global transcript abundance in diploid cells (Fig. 2a, b, Supplementary Figure **1**)  Supplementary Table 1

Genes (40): PRAMEF9, PRAP1, PRB1, PRB2, PRB3, PRB4, PRC1, PRCC, PRCD, PRCP, PRDM1, PRDM10, PRDM11, PRDM12, PRDM13, PRDM14, PRDM15, PRDM16, PRDM2, PRDM4, PRDM5, PRDM6, PRDM7, PRDM8, PRDM9, PRDX1, PRDX2, PRDX3, PRDX4, PRDX5, PRDX6, PREB, PRELID1, PRELID2, PRELP, PREP, PREPL, PREX1, PREX2, PRF1
Column: 41408_2023_863_MOESM2_ESM.pdf-400-PRAMEF8
Caption: ~2-fold increase in global transcript abundance in diploid cells (Fig. 2a, b, Supplementary Figure **1**)  Supplementary Table 1

Genes (36): CAVIN3, PRG4, PRH1, PRH2, PRICKLE1, PRICKLE2, PRICKLE3, PRICKLE4, PRIM1, PRIM2, PRIMA1, PRKAA1, PRKAA2, PRKAB1, PRKAB2, PRKACA, PRKACB, PRKACG, PRKAG1, PRKAG2, PRKAG3, PRKAR1A, PRKAR1B, PRKAR2A, PRKAR2B, PRKCA, PRKCB, PRKCD, PRKCE, PRKCG, PRKCH, PRKCI, PRKCQ, PRKCSH, PRKCZ, URAD
Column: 41408_2023_863_MOESM2_ESM.pdf-401-PRG3
Caption: ~2-fold increase in global transcript abundance in diploid cells (Fig. 2a, b, Supplementary Figure **1**)  Supplementary Table 1

Genes (38): OPRPN, PRKD2, PRKD3, PRKDC, PRKG1, PRKG2, PRKRA, PRKRIP1, PRKX, PRL, PRLH, PRLHR, PRLR, PRM1, PRM2, PRM3, PRMT1, PRMT2, PRMT3, PRMT5, PRMT6, PRMT7, PRMT8, PRMT9, PRND, PRNP, PROB1, PROC, PROCA1, PROCR, PRODH, PRODH2, PROK1, PROK2, PROKR1, PROKR2, PROM1, THAP12
Column: 41408_2023_863_MOESM2_ESM.pdf-402-PRKD1
Caption: ~2-fold increase in global transcript abundance in diploid cells (Fig. 2a, b, Supplementary Figure **1**)  Supplementary Table 1

Genes (39): LZTS3, PLPBP, PROP1, PROS1, PROSER1, PROSER2, PROX1, PROX2, PROZ, PRP4K, PRPF18, PRPF19, PRPF3, PRPF31, PRPF38A, PRPF38B, PRPF39, PRPF4, PRPF40A, PRPF40B, PRPF6, PRPF8, PRPH, PRPH2, PRPS1, PRPS1L1, PRPS2, PRPSAP1, PRPSAP2, PRR11, PRR12, PRR13, PRR14, PRR14L, PRR15, PRR15L, PRR16, PRR18, PRR19
Column: 41408_2023_863_MOESM2_ESM.pdf-403-PROM2
Caption: ~2-fold increase in global transcript abundance in diploid cells (Fig. 2a, b, Supplementary Figure **1**)  Supplementary Table 1

Genes (38): INAFM1, PRR20C, PRR20D, PRR20E, PRR21, PRR22, PRR23A, PRR23B, PRR23C, PRR3, PRR4, PRR5, PRR5-ARHGAP8, PRR5L, PRR7, PRR9, PRRC1, PRRC2A, PRRC2B, PRRC2C, PRRG1, PRRG2, PRRG3, PRRG4, PRRT1, PRRT2, PRRT3, PRRT4, PRRX1, PRRX2, PRSS1, PRSS12, PRSS16, PRSS2, PRSS21, PRSS22, PRSS23, PRSS27
Column: 41408_2023_863_MOESM2_ESM.pdf-404-PRR20B
Caption: ~2-fold increase in global transcript abundance in diploid cells (Fig. 2a, b, Supplementary Figure **1**)  Supplementary Table 1

Genes (36): PRSS33, PRSS35, PRSS36, PRSS37, PRSS38, PRSS41, PRSS48, PRSS50, PRSS53, PRSS54, PRSS55, PRSS56, PRSS57, PRSS58, PRSS8, PRTFDC1, PRTG, PRTN3, PRUNE1, PRUNE2, PRX, PRY, PRY2, PSAP, PSAPL1, PSAT1, PSCA, PSD, PSD2, PSD3, PSD4, PSEN1, PSEN2, PSENEN, PSG1, PSG11
Column: 41408_2023_863_MOESM2_ESM.pdf-405-PRSS3
Caption: ~2-fold increase in global transcript abundance in diploid cells (Fig. 2a, b, Supplementary Figure **1**)  Supplementary Table 1

Genes (42): MCTS2, PSG3, PSG4, PSG5, PSG6, PSG7, PSG8, PSG9, PSIP1, PSKH1, PSKH2, PSMA1, PSMA2, PSMA3, PSMA4, PSMA5, PSMA6, PSMA7, PSMA8, PSMB1, PSMB10, PSMB11, PSMB2, PSMB3, PSMB4, PSMB5, PSMB6, PSMB7, PSMB8, PSMB9, PSMC1, PSMC2, PSMC3, PSMC3IP, PSMC4, PSMC5, PSMC6, PSMD1, PSMD10, PSMD11, PSMD12, PSMD13
Column: 41408_2023_863_MOESM2_ESM.pdf-406-PSG2
Caption: ~2-fold increase in global transcript abundance in diploid cells (Fig. 2a, b, Supplementary Figure **1**)  Supplementary Table 1

Genes (39): DISP3, PSMD2, PSMD3, PSMD4, PSMD5, PSMD6, PSMD7, PSMD8, PSMD9, PSME1, PSME2, PSME3, PSME4, PSMF1, PSMG1, PSMG2, PSMG3, PSMG4, PSORS1C1, PSORS1C2, PSPC1, PSPH, PSPN, PSRC1, PSTK, PSTPIP1, PSTPIP2, PTAFR, PTAR1, PTBP1, PTBP2, PTBP3, PTCD1, PTCD2, PTCD3, PTCH1, PTCH2, PTCHD1, PTCHD3
Column: 41408_2023_863_MOESM2_ESM.pdf-407-PSMD14
Caption: ~2-fold increase in global transcript abundance in diploid cells (Fig. 2a, b, Supplementary Figure **1**)  Supplementary Table 1

Genes (39): HACD1, HACD2, HACD3, HACD4, PTP4A1, PTP4A2, PTP4A3, PTPDC1, PTPMT1, PTPN1, PTPN11, PTPN12, PTPN13, PTPN14, PTPN18, PTPN2, PTPN20, PTPN21, PTPN22, PTPN23, PTPN3, PTPN4, PTPN5, PTPN6, PTPN7, PTPN9, PTPRA, PTPRB, PTPRC, PTPRCAP, PTPRD, PTPRE, PTPRF, PTPRG, PTPRH, PTPRJ, PTPRK, PTPRM, PTPRN
Column: 41408_2023_863_MOESM2_ESM.pdf-409-PTOV1
Caption: ~2-fold increase in global transcript abundance in diploid cells (Fig. 2a, b, Supplementary Figure **1**)  Supplementary Table 1

Genes (38): CAVIN1, NECTIN1, NECTIN2, NECTIN3, NECTIN4, PTPRO, PTPRQ, PTPRR, PTPRS, PTPRT, PTPRU, PTPRZ1, PTRH1, PTRH2, PTRHD1, PTS, PTTG1, PTTG1IP, PTTG2, PTX3, PTX4, PUF60, PUM1, PUM2, PURA, PURB, PURG, PUS1, PUS10, PUS3, PUS7, PUS7L, PUSL1, PVALB, PVR, PVRIG, PWP1, PWP2
Column: 41408_2023_863_MOESM2_ESM.pdf-410-PTPRN2
Caption: ~2-fold increase in global transcript abundance in diploid cells (Fig. 2a, b, Supplementary Figure **1**)  Supplementary Table 1

Genes (38): PWWP2A, PWWP2B, PXDC1, PXDN, PXDNL, PXK, PXMP2, PXMP4, PXN, PXT1, PYCARD, PYCR1, PYCR2, PYCR3, PYDC1, PYDC2, PYGB, PYGL, PYGM, PYGO1, PYGO2, PYHIN1, PYROXD1, PYROXD2, PYURF, PYY, PZP, QDPR, QKI, QPCT, QPCTL, QPRT, QRFP, QRFPR, QRICH1, QRICH2, QRSL1, QSER1
Column: 41408_2023_863_MOESM2_ESM.pdf-411-PWRN1
Caption: ~2-fold increase in global transcript abundance in diploid cells (Fig. 2a, b, Supplementary Figure **1**)  Supplementary Table 1

Genes (41): QSOX2, QTRT1, QTRT2, R3HCC1, R3HCC1L, R3HDM1, R3HDM2, R3HDM4, R3HDML, RAB10, RAB11A, RAB11B, RAB11FIP1, RAB11FIP2, RAB11FIP3, RAB11FIP4, RAB11FIP5, RAB12, RAB13, RAB14, RAB15, RAB17, RAB18, RAB19, RAB1A, RAB1B, RAB20, RAB21, RAB22A, RAB23, RAB24, RAB25, RAB26, RAB27A, RAB27B, RAB28, RAB2A, RAB2B, RAB30, RAB31, RAB32
Column: 41408_2023_863_MOESM2_ESM.pdf-412-QSOX1
Caption: ~2-fold increase in global transcript abundance in diploid cells (Fig. 2a, b, Supplementary Figure **1**)  Supplementary Table 1

Genes (29): RAB35, RAB36, RAB37, RAB38, RAB39A, RAB39B, RAB3A, RAB3B, RAB3C, RAB3D, RAB3GAP1, RAB3GAP2, RAB3IL1, RAB3IP, RAB40A, RAB40AL, RAB40B, RAB40C, RAB41, RAB42, RAB43, RAB44, RAB4A, RAB4B, RAB5A, RAB5B, RAB5C, RAB6A, RAB6B
Column: 41408_2023_863_MOESM2_ESM.pdf-413-RAB34
Caption: ~2-fold increase in global transcript abundance in diploid cells (Fig. 2a, b, Supplementary Figure **1**)  Supplementary Table 1

Genes (6): RAB29, RAB7A, RAB8A, RAB8B, RAB9A, RAB9B
Column: 41408_2023_863_MOESM2_ESM.pdf-415-RAB6C
Caption: ~2-fold increase in global transcript abundance in diploid cells (Fig. 2a, b, Supplementary Figure **1**)  Supplementary Table 1

Genes (39): IFT22, RABEPK, RABGAP1, RABGAP1L, RABGEF1, RABGGTA, RABGGTB, RABIF, RABL2A, RABL2B, RABL3, RABL6, RAC1, RAC2, RAC3, RACGAP1, RAD1, RAD17, RAD18, RAD21, RAD21L1, RAD23A, RAD23B, RAD50, RAD51, RAD51AP1, RAD51AP2, RAD51B, RAD51C, RAD51D, RAD52, RAD54B, RAD54L, RAD54L2, RAD9A, RAD9B, RADIL, RAE1, RAET1E
Column: 41408_2023_863_MOESM2_ESM.pdf-416-RABEP2
Caption: ~2-fold increase in global transcript abundance in diploid cells (Fig. 2a, b, Supplementary Figure **1**)  Supplementary Table 1

Genes (40): RAET1L, RAF1, RAG1, RAG2, RAI1, RAI14, RAI2, RALA, RALB, RALBP1, RALGAPA1, RALGAPA2, RALGAPB, RALGDS, RALGPS1, RALGPS2, RALY, RALYL, RAMP1, RAMP2, RAMP3, RAN, RANBP1, RANBP10, RANBP17, RANBP2, RANBP3, RANBP3L, RANBP6, RANBP9, RANGAP1, RANGRF, RAP1A, RAP1B, RAP1GAP, RAP1GAP2, RAP1GDS1, RAP2A, RAP2B, RAP2C
Column: 41408_2023_863_MOESM2_ESM.pdf-417-RAET1G
Caption: ~2-fold increase in global transcript abundance in diploid cells (Fig. 2a, b, Supplementary Figure **1**)  Supplementary Table 1

Genes (39): PLAAT4, RAPGEF2, RAPGEF3, RAPGEF4, RAPGEF5, RAPGEF6, RAPGEFL1, RAPH1, RAPSN, RARA, RARB, RARG, RARRES1, RARRES2, RARS1, RARS2, RASA1, RASA2, RASA3, RASA4, RASAL1, RASAL2, RASAL3, RASD1, RASD2, RASEF, RASGEF1A, RASGEF1B, RASGEF1C, RASGRF1, RASGRF2, RASGRP1, RASGRP2, RASGRP3, RASGRP4, RASIP1, RASL10A, RASL10B, RASL11A
Column: 41408_2023_863_MOESM2_ESM.pdf-418-RAPGEF1
Caption: ~2-fold increase in global transcript abundance in diploid cells (Fig. 2a, b, Supplementary Figure **1**)  Supplementary Table 1

Genes (40): RASSF1, RASSF10, RASSF2, RASSF3, RASSF4, RASSF5, RASSF6, RASSF7, RASSF8, RASSF9, RAVER1, RAVER2, RAX, RAX2, RB1, RB1CC1, RBAK, RBAK-RBAKDN, RBBP4, RBBP5, RBBP6, RBBP7, RBBP8, RBBP8NL, RBBP9, RBCK1, RBFA, RBFOX1, RBFOX2, RBFOX3, RBKS, RBL1, RBL2, RBM10, RBM11, RBM12, RBM12B, RBM14, RBM14-RBM4, RBM15
Column: 41408_2023_863_MOESM2_ESM.pdf-419-RASL12
Caption: ~2-fold increase in global transcript abundance in diploid cells (Fig. 2a, b, Supplementary Figure **1**)  Supplementary Table 1

Genes (40): RBM17, RBM18, RBM19, RBM20, RBM22, RBM23, RBM24, RBM25, RBM26, RBM27, RBM28, RBM3, RBM33, RBM34, RBM38, RBM39, RBM4, RBM41, RBM42, RBM43, RBM44, RBM45, RBM46, RBM47, RBM48, RBM4B, RBM5, RBM6, RBM7, RBM8A, RBMS1, RBMS2, RBMS3, RBMX, RBMX2, RBMXL1, RBMXL2, RBMXL3, RBMY1A1, RBMY1B
Column: 41408_2023_863_MOESM2_ESM.pdf-420-RBM15B
Caption: ~2-fold increase in global transcript abundance in diploid cells (Fig. 2a, b, Supplementary Figure **1**)  Supplementary Table 1

Genes (35): RBMY1E, RBMY1F, RBMY1J, RBP1, RBP2, RBP3, RBP4, RBP5, RBP7, RBPJ, RBPJL, RBPMS, RBPMS2, RBX1, RC3H1, RC3H2, RCAN1, RCAN2, RCAN3, RCBTB1, RCBTB2, RCC1, RCC2, RCCD1, RCE1, RCHY1, RCL1, RCN1, RCN2, RCN3, RCOR1, RCOR2, RCOR3, RCSD1, RCVRN
Column: 41408_2023_863_MOESM2_ESM.pdf-421-RBMY1D
Caption: ~2-fold increase in global transcript abundance in diploid cells (Fig. 2a, b, Supplementary Figure **1**)  Supplementary Table 1

Genes (40): RDH13, RDH14, RDH16, RDH5, RDH8, RDM1, RDX, REC8, RECK, RECQL, RECQL4, RECQL5, REEP1, REEP2, REEP3, REEP4, REEP5, REEP6, REG1A, REG1B, REG3A, REG3G, REG4, REL, RELA, RELB, RELL1, RELL2, RELN, RELT, REM1, REM2, REN, RENBP, REP15, REPIN1, REPS1, REPS2, RER1, RERE
Column: 41408_2023_863_MOESM2_ESM.pdf-422-RDH12
Caption: ~2-fold increase in global transcript abundance in diploid cells (Fig. 2a, b, Supplementary Figure **1**)  Supplementary Table 1

Genes (38): COP1, RERG, RERGL, RESP18, REST, RET, RETN, RETNLB, RETSAT, REV1, REV3L, REXO1, REXO2, REXO4, RFC1, RFC2, RFC3, RFC4, RFC5, RFESD, RFFL, RFK, RFNG, RFPL1, RFPL2, RFPL3, RFPL4A, RFPL4B, RFT1, RFTN1, RFTN2, RFWD3, RFX1, RFX2, RFX3, RFX4, RFX5, RFX6
Column: 41408_2023_863_MOESM2_ESM.pdf-423-REREP3
Caption: ~2-fold increase in global transcript abundance in diploid cells (Fig. 2a, b, Supplementary Figure **1**)  Supplementary Table 1

Genes (41): RFXANK, RFXAP, RGCC, RGL1, RGL2, RGL3, RGL4, RGMA, RGMB, RGN, RGP1, RGPD1, RGPD2, RGPD3, RGPD4, RGPD5, RGPD6, RGPD8, RGR, RGS1, RGS10, RGS11, RGS12, RGS13, RGS14, RGS16, RGS17, RGS18, RGS19, RGS2, RGS20, RGS21, RGS22, RGS3, RGS4, RGS5, RGS6, RGS7, RGS7BP, RTL5, RTL9
Column: 41408_2023_863_MOESM2_ESM.pdf-424-RFX8
Caption: ~2-fold increase in global transcript abundance in diploid cells (Fig. 2a, b, Supplementary Figure **1**)  Supplementary Table 1

Genes (41): RGS9, RGS9BP, RGSL1, RHAG, RHBDD1, RHBDD2, RHBDD3, RHBDF1, RHBDF2, RHBDL1, RHBDL2, RHBDL3, RHBG, RHCE, RHCG, RHD, RHEB, RHEBL1, RHNO1, RHO, RHOA, RHOB, RHOBTB1, RHOBTB2, RHOBTB3, RHOC, RHOD, RHOF, RHOG, RHOH, RHOJ, RHOQ, RHOT1, RHOT2, RHOU, RHOV, RHOXF1, RHOXF2, RHOXF2B, RHPN1, RHPN2
Column: 41408_2023_863_MOESM2_ESM.pdf-425-RGS8
Caption: ~2-fold increase in global transcript abundance in diploid cells (Fig. 2a, b, Supplementary Figure **1**)  Supplementary Table 1

Genes (42): RIBC2, RIC3, RIC8A, RIC8B, RICTOR, RIF1, RIIAD1, RILP, RILPL1, RILPL2, RIMBP2, RIMBP3, RIMBP3B, RIMBP3C, RIMKLA, RIMKLB, RIMS1, RIMS2, RIMS3, RIMS4, RIN1, RIN2, RIN3, RING1, RINL, RINT1, RIOK1, RIOK2, RIOK3, RIPK1, RIPK2, RIPK3, RIPK4, RIPPLY1, RIPPLY2, RIT1, RIT2, RLBP1, RLF, RLIM, RLN1, RLN2
Column: 41408_2023_863_MOESM2_ESM.pdf-426-RIBC1
Caption: ~2-fold increase in global transcript abundance in diploid cells (Fig. 2a, b, Supplementary Figure **1**)  Supplementary Table 1

Genes (34): CARMIL2, RMDN1, RMDN2, RMDN3, RMI1, RMI2, RMND1, RMND5A, RMND5B, RNASE1, RNASE10, RNASE11, RNASE12, RNASE13, RNASE2, RNASE3, RNASE4, RNASE6, RNASE7, RNASE8, RNASE9, RNASEH1, RNASEH2A, RNASEH2B, RNASEH2C, RNASEK, RNASEL, RNASET2, RND1, RND2, RND3, RNF10, RNF103, RNF103-CHMP3
Column: 41408_2023_863_MOESM2_ESM.pdf-427-RLN3
Caption: ~2-fold increase in global transcript abundance in diploid cells (Fig. 2a, b, Supplementary Figure **1**)  Supplementary Table 1

Genes (38): ARK2C, RNF113A, RNF113B, RNF114, RNF115, RNF121, RNF122, RNF123, RNF125, RNF126, RNF128, RNF13, RNF130, RNF133, RNF135, RNF138, RNF139, RNF14, RNF141, RNF144A, RNF144B, RNF145, RNF146, RNF148, RNF149, RNF150, RNF151, RNF152, RNF157, RNF166, RNF167, RNF168, RNF169, RNF17, RNF170, RNF175, RNF180, RNF181
Column: 41408_2023_863_MOESM2_ESM.pdf-428-RNF112
Caption: ~2-fold increase in global transcript abundance in diploid cells (Fig. 2a, b, Supplementary Figure **1**)  Supplementary Table 1

Genes (39): OBI1, RNF183, RNF185, RNF186, RNF187, RNF19A, RNF19B, RNF2, RNF20, RNF207, RNF208, RNF212, RNF213, RNF214, RNF215, RNF216, RNF217, RNF220, RNF222, RNF223, RNF224, RNF24, RNF25, RNF26, RNF31, RNF32, RNF34, RNF38, RNF39, RNF4, RNF40, RNF41, RNF43, RNF44, RNF5, RNF6, RNF7, RNF8, RNFT1
Column: 41408_2023_863_MOESM2_ESM.pdf-429-RNF182
Caption: ~2-fold increase in global transcript abundance in diploid cells (Fig. 2a, b, Supplementary Figure **1**)  Supplementary Table 1

Genes (38): ROCK1, ROCK2, ROGDI, ROM1, ROMO1, ROPN1, ROPN1B, ROPN1L, ROR1, ROR2, RORA, RORB, RORC, ROS1, RP1, RP1L1, RP2, RP9, RPA1, RPA2, RPA3, RPA4, RPAIN, RPAP1, RPAP2, RPAP3, RPE, RPE65, RPF1, RPF2, RPGR, RPGRIP1, RPGRIP1L, RPH3A, RPH3AL, RPIA, RPL10, RPL10A
Column: 41408_2023_863_MOESM2_ESM.pdf-431-ROBO4
Caption: ~2-fold increase in global transcript abundance in diploid cells (Fig. 2a, b, Supplementary Figure **1**)  Supplementary Table 1

Genes (26): RPL11, RPL12, RPL13, RPL13A, RPL14, RPL15, RPL17, RPL17-C18orf32, RPL18, RPL18A, RPL19, RPL21, RPL22, RPL22L1, RPL23, RPL23A, RPL24, RPL26, RPL26L1, RPL27, RPL27A, RPL28, RPL29, RPL3, RPL30, RPL31
Column: 41408_2023_863_MOESM2_ESM.pdf-432-RPL10L
Caption: ~2-fold increase in global transcript abundance in diploid cells (Fig. 2a, b, Supplementary Figure **1**)  Supplementary Table 1

Genes (35): RPRML, RPS10, RPS10-NUDT3, RPS11, RPS12, RPS13, RPS14, RPS15, RPS15A, RPS16, RPS17, RPS18, RPS19, RPS19BP1, RPS2, RPS20, RPS21, RPS23, RPS24, RPS25, RPS26, RPS27, RPS27A, RPS27L, RPS28, RPS29, RPS3, RPS3A, RPS4X, RPS4Y1, RPS4Y2, RPS5, RPS6, RPS6KA1, RPS6KA2
Column: 41408_2023_863_MOESM2_ESM.pdf-434-RPRM
Caption: ~2-fold increase in global transcript abundance in diploid cells (Fig. 2a, b, Supplementary Figure **1**)  Supplementary Table 1

Genes (36): CNOT9, METTL25B, RPS6KA4, RPS6KA5, RPS6KA6, RPS6KB1, RPS6KB2, RPS6KC1, RPS6KL1, RPS7, RPS8, RPS9, RPSA, RPSA2, RPTN, RPTOR, RPUSD1, RPUSD2, RPUSD3, RPUSD4, RRAD, RRAGA, RRAGB, RRAGC, RRAGD, RRAS, RRAS2, RRBP1, RREB1, RRH, RRM1, RRM2, RRM2B, RRN3, RRP1, RRP12
Column: 41408_2023_863_MOESM2_ESM.pdf-435-RPS6KA3
Caption: ~2-fold increase in global transcript abundance in diploid cells (Fig. 2a, b, Supplementary Figure **1**)  Supplementary Table 1

Genes (38): CPLANE2, DDI2, RRP1B, RRP36, RRP7A, RRP8, RRP9, RRS1, RS1, RSAD1, RSAD2, RSBN1, RSBN1L, RSF1, RSL1D1, RSL24D1, RSPH1, RSPH10B, RSPH10B2, RSPH14, RSPH3, RSPH4A, RSPH6A, RSPH9, RSPO1, RSPO2, RSPO3, RSPO4, RSPRY1, RSRC1, RSRC2, RSU1, RTBDN, RTCA, RTEL1, RTF1, RTF2, RTKN
Column: 41408_2023_863_MOESM2_ESM.pdf-436-RRP15
Caption: ~2-fold increase in global transcript abundance in diploid cells (Fig. 2a, b, Supplementary Figure **1**)  Supplementary Table 1

Genes (37): RTN1, RTN2, RTN3, RTN4, RTN4IP1, RTN4R, RTN4RL1, RTN4RL2, RTP1, RTP2, RTP3, RTP4, RTTN, RUFY1, RUFY2, RUFY3, RUFY4, RUNDC1, RUNDC3A, RUNDC3B, RUNX1, RUNX1T1, RUNX2, RUNX3, RUSC1, RUSC2, RUVBL1, RUVBL2, RWDD1, RWDD2A, RWDD2B, RWDD3, RWDD4, RXFP1, RXFP2, RXFP3, RXFP4
Column: 41408_2023_863_MOESM2_ESM.pdf-437-RTL1
Caption: ~2-fold increase in global transcript abundance in diploid cells (Fig. 2a, b, Supplementary Figure **1**)  Supplementary Table 1

Genes (40): RYBP, RYK, RYR1, RYR2, RYR3, S100A1, S100A10, S100A11, S100A12, S100A13, S100A14, S100A16, S100A2, S100A3, S100A4, S100A5, S100A6, S100A7, S100A7A, S100A8, S100A9, S100B, S100G, S100P, S100PBP, S100Z, S1PR1, S1PR2, S1PR3, S1PR4, S1PR5, SAA1, SAA2, SAA2-SAA4, SAA4, SAAL1, SAC3D1, SACM1L, SACS, SAE1
Column: 41408_2023_863_MOESM2_ESM.pdf-438-RXRG
Caption: ~2-fold increase in global transcript abundance in diploid cells (Fig. 2a, b, Supplementary Figure **1**)  Supplementary Table 1

Genes (19): SALL2, SALL3, SALL4, SAMD1, SAMD10, SAMD11, SAMD12, SAMD13, SAMD14, SAMD15, SAMD3, SAMD4A, SAMD4B, SAMD5, SAMD7, SAMD8, SAMD9, SAMD9L, SAMHD1
Column: 41408_2023_863_MOESM2_ESM.pdf-439-SALL1
Caption: ~2-fold increase in global transcript abundance in diploid cells (Fig. 2a, b, Supplementary Figure **1**)  Supplementary Table 1

Genes (15): SAMSN1, SAP130, SAP18, SAP25, SAP30, SAP30BP, SAP30L, SAPCD1, SAPCD2, SAR1A, SAR1B, SARDH, SARM1, SARNP, SARS2
Column: 41408_2023_863_MOESM2_ESM.pdf-442-SAMM50
Caption: ~2-fold increase in global transcript abundance in diploid cells (Fig. 2a, b, Supplementary Figure **1**)  Supplementary Table 1

Genes (37): SART3, SASH1, SASH3, SASS6, SAT1, SAT2, SATB1, SATB2, SATL1, SAV1, SAYSD1, SBDS, SBF1, SBF2, SBK1, SBK2, SBNO1, SBNO2, SBSN, SBSPON, SC5D, SCAF1, SCAF11, SCAF4, SCAF8, SCAI, SCAMP1, SCAMP2, SCAMP3, SCAMP4, SCAMP5, SCAND1, SCAND3, SCAP, SCAPER, SCARA3, SCARA5
Column: 41408_2023_863_MOESM2_ESM.pdf-443-SART1
Caption: ~2-fold increase in global transcript abundance in diploid cells (Fig. 2a, b, Supplementary Figure **1**)  Supplementary Table 1

Genes (40): SCGB2A2, SCGB2B2, SCGB3A1, SCGB3A2, SCGN, SCHIP1, SCIMP, SCIN, SCLT1, SCLY, SCMH1, SCML1, SCML2, SCML4, SCN10A, SCN11A, SCN1A, SCN1B, SCN2A, SCN2B, SCN3A, SCN3B, SCN4A, SCN4B, SCN5A, SCN7A, SCN8A, SCN9A, SCNM1, SCNN1A, SCNN1B, SCNN1D, SCNN1G, SCO1, SCO2, SCOC, SCP2, SCP2D1, SCPEP1, SCRG1
Column: 41408_2023_863_MOESM2_ESM.pdf-445-SCGB2A1
Caption: ~2-fold increase in global transcript abundance in diploid cells (Fig. 2a, b, Supplementary Figure **1**)  Supplementary Table 1

Genes (34): CAVIN2, ENTR1, SCRT1, SCRT2, SCT, SCTR, SCUBE1, SCUBE2, SCUBE3, SCX, SCYL1, SCYL2, SCYL3, SDAD1, SDC1, SDC2, SDC3, SDC4, SDCBP, SDCBP2, SDCCAG8, SDE2, SDF2, SDF2L1, SDF4, SDHA, SDHAF1, SDHAF2, SDHB, SDHC, SDHD, SDK1, SDK2, SDR16C5
Column: 41408_2023_863_MOESM2_ESM.pdf-446-SCRN3
Caption: ~2-fold increase in global transcript abundance in diploid cells (Fig. 2a, b, Supplementary Figure **1**)  Supplementary Table 1

Genes (36): SDR9C7, SDS, SDSL, SEBOX, SEC11A, SEC11C, SEC13, SEC14L1, SEC14L2, SEC14L3, SEC14L4, SEC14L5, SEC14L6, SEC16A, SEC16B, SEC22A, SEC22B, SEC22C, SEC23A, SEC23B, SEC23IP, SEC24A, SEC24B, SEC24C, SEC24D, SEC31A, SEC31B, SEC61A1, SEC61A2, SEC61B, SEC61G, SEC62, SEC63, SECISBP2, SECISBP2L, SECTM1
Column: 41408_2023_863_MOESM2_ESM.pdf-447-SDR42E1
Caption: ~2-fold increase in global transcript abundance in diploid cells (Fig. 2a, b, Supplementary Figure **1**)  Supplementary Table 1

Genes (36): COA7, SELENOM, SELENOO, SELENOT, SELENOV, SELP, SELPLG, SEMA3A, SEMA3B, SEMA3C, SEMA3D, SEMA3E, SEMA3F, SEMA3G, SEMA4A, SEMA4B, SEMA4C, SEMA4D, SEMA4F, SEMA4G, SEMA5A, SEMA5B, SEMA6A, SEMA6B, SEMA6C, SEMA6D, SEMA7A, SEMG1, SEMG2, SENP1, SENP2, SENP3, SENP5, SENP6, SENP7, SENP8
Column: 41408_2023_863_MOESM2_ESM.pdf-448-SELL
Caption: ~2-fold increase in global transcript abundance in diploid cells (Fig. 2a, b, Supplementary Figure **1**)  Supplementary Table 1

Genes (24): SELENON, SELENOP, SELENOW, SEPHS1, SEPHS2, SEPSECS, SERAC1, SERBP1, SERF1A, SERF1B, SERF2, SERGEF, SERHL2, SERINC1, SERINC2, SERINC3, SERINC4, SERINC5, SERP1, SERP2, SERPINA1, SERPINA10, SERPINA11, SERPINA12
Column: 41408_2023_863_MOESM2_ESM.pdf-449-15-Sep
Caption: ~2-fold increase in global transcript abundance in diploid cells (Fig. 2a, b, Supplementary Figure **1**)  Supplementary Table 1

Genes (41): SERPINA3, SERPINA4, SERPINA5, SERPINA6, SERPINA7, SERPINA9, SERPINB1, SERPINB10, SERPINB11, SERPINB12, SERPINB13, SERPINB2, SERPINB3, SERPINB4, SERPINB5, SERPINB6, SERPINB7, SERPINB8, SERPINB9, SERPINC1, SERPIND1, SERPINE1, SERPINE2, SERPINE3, SERPINF1, SERPINF2, SERPING1, SERPINH1, SERPINI1, SERPINI2, SERTAD1, SERTAD2, SERTAD3, SERTAD4, SERTM1, SESN1, SESN2, SESN3, SESTD1, SET, SETBP1
Column: 41408_2023_863_MOESM2_ESM.pdf-450-SERPINA13P
Caption: ~2-fold increase in global transcript abundance in diploid cells (Fig. 2a, b, Supplementary Figure **1**)  Supplementary Table 1

Genes (40): KMT5A, SETD1B, SETD2, SETD3, SETD4, SETD5, SETD6, SETD7, SETD9, SETDB1, SETDB2, SETMAR, SETX, SEZ6, SEZ6L, SEZ6L2, SF1, SF3A1, SF3A2, SF3A3, SF3B1, SF3B2, SF3B3, SF3B4, SF3B5, SF3B6, SFI1, SFMBT1, SFMBT2, SFN, SFPQ, SFR1, SFRP1, SFRP2, SFRP4, SFRP5, SFSWAP, SFT2D1, SFT2D2, SFT2D3
Column: 41408_2023_863_MOESM2_ESM.pdf-451-SETD1A
Caption: ~2-fold increase in global transcript abundance in diploid cells (Fig. 2a, b, Supplementary Figure **1**)  Supplementary Table 1

Genes (40): POMK, PRAG1, RSKR, SBK3, SFTPA1, SFTPA2, SFTPB, SFTPC, SFTPD, SFXN1, SFXN2, SFXN3, SFXN4, SFXN5, SGCA, SGCB, SGCD, SGCE, SGCG, SGCZ, SGIP1, SGK1, SGK2, SGK3, SGMS1, SGMS2, SGO1, SGO2, SGPL1, SGPP1, SGPP2, SGSH, SGSM1, SGSM2, SGSM3, SGTA, SGTB, SH2B1, SH2B2, SH2B3
Column: 41408_2023_863_MOESM2_ESM.pdf-452-SFTA2
Caption: ~2-fold increase in global transcript abundance in diploid cells (Fig. 2a, b, Supplementary Figure **1**)  Supplementary Table 1

Genes (36): MNMIP1, SH2D1B, SH2D2A, SH2D3A, SH2D3C, SH2D4A, SH2D4B, SH2D5, SH2D6, SH2D7, SH3BGR, SH3BGRL, SH3BGRL2, SH3BGRL3, SH3BP1, SH3BP2, SH3BP4, SH3BP5, SH3BP5L, SH3D19, SH3GL1, SH3GL2, SH3GL3, SH3GLB1, SH3GLB2, SH3KBP1, SH3PXD2A, SH3PXD2B, SH3RF1, SH3RF2, SH3RF3, SH3TC1, SH3TC2, SH3YL1, SHANK1, SHANK2
Column: 41408_2023_863_MOESM2_ESM.pdf-453-SH2D1A
Caption: ~2-fold increase in global transcript abundance in diploid cells (Fig. 2a, b, Supplementary Figure **1**)  Supplementary Table 1

Genes (41): SHARPIN, SHB, SHBG, SHC1, SHC2, SHC3, SHC4, SHCBP1, SHCBP1L, SHD, SHE, SHF, SHH, SHISA2, SHISA3, SHISA4, SHISA5, SHISA6, SHISA7, SHISA8, SHISA9, SHKBP1, SHMT1, SHMT2, SHOC2, SHOX, SHOX2, SHPK, SHPRH, SHQ1, SHROOM1, SHROOM2, SHROOM3, SHROOM4, SI, SIAE, SIAH1, SIAH2, SIAH3, SIDT1, SIDT2
Column: 41408_2023_863_MOESM2_ESM.pdf-454-SHANK3
Caption: ~2-fold increase in global transcript abundance in diploid cells (Fig. 2a, b, Supplementary Figure **1**)  Supplementary Table 1

Genes (40): SIGLEC10, SIGLEC11, SIGLEC12, SIGLEC14, SIGLEC15, SIGLEC16, SIGLEC5, SIGLEC6, SIGLEC7, SIGLEC8, SIGLEC9, SIGLECL1, SIGMAR1, SIK1, SIK2, SIK3, SIKE1, SIL1, SIM1, SIM2, SIMC1, SIN3A, SIN3B, SIPA1, SIPA1L1, SIPA1L2, SIPA1L3, SIRPA, SIRPB1, SIRPB2, SIRPD, SIRPG, SIRT1, SIRT2, SIRT3, SIRT4, SIRT5, SIRT6, SIRT7, SIT1
Column: 41408_2023_863_MOESM2_ESM.pdf-455-SIGLEC1
Caption: ~2-fold increase in global transcript abundance in diploid cells (Fig. 2a, b, Supplementary Figure **1**)  Supplementary Table 1

Genes (39): MTREX, SIX1, SIX2, SIX3, SIX4, SIX5, SIX6, SKA1, SKA2, SKA3, SKAP1, SKAP2, SKI, SKIC2, SKIDA1, SKIL, SKOR1, SKP1, SKP2, SLA, SLA2, SLAIN1, SLAIN2, SLAMF1, SLAMF6, SLAMF7, SLAMF8, SLAMF9, SLBP, SLC10A1, SLC10A2, SLC10A3, SLC10A4, SLC10A5, SLC10A6, SLC10A7, SLC11A1, SLC11A2, SLC12A1
Column: 41408_2023_863_MOESM2_ESM.pdf-456-SIVA1
Caption: ~2-fold increase in global transcript abundance in diploid cells (Fig. 2a, b, Supplementary Figure **1**)  Supplementary Table 1

Genes (42): SLC12A4, SLC12A5, SLC12A6, SLC12A7, SLC12A8, SLC12A9, SLC13A1, SLC13A2, SLC13A3, SLC13A4, SLC13A5, SLC14A1, SLC14A2, SLC15A1, SLC15A2, SLC15A3, SLC15A4, SLC15A5, SLC16A1, SLC16A10, SLC16A11, SLC16A12, SLC16A13, SLC16A14, SLC16A2, SLC16A3, SLC16A4, SLC16A5, SLC16A6, SLC16A7, SLC16A8, SLC16A9, SLC17A1, SLC17A2, SLC17A3, SLC17A4, SLC17A5, SLC17A6, SLC17A7, SLC17A8, SLC17A9, SLC18A1
Column: 41408_2023_863_MOESM2_ESM.pdf-457-SLC12A3
Caption: ~2-fold increase in global transcript abundance in diploid cells (Fig. 2a, b, Supplementary Figure **1**)  Supplementary Table 1

Genes (38): SLC18B1, SLC19A1, SLC19A2, SLC19A3, SLC1A1, SLC1A2, SLC1A3, SLC1A4, SLC1A5, SLC1A6, SLC1A7, SLC20A1, SLC20A2, SLC22A1, SLC22A10, SLC22A11, SLC22A12, SLC22A13, SLC22A14, SLC22A15, SLC22A16, SLC22A17, SLC22A2, SLC22A23, SLC22A24, SLC22A25, SLC22A3, SLC22A31, SLC22A4, SLC22A5, SLC22A6, SLC22A7, SLC22A8, SLC22A9, SLC23A1, SLC23A2, SLC23A3, SLC67A1
Column: 41408_2023_863_MOESM2_ESM.pdf-458-SLC18A3
Caption: ~2-fold increase in global transcript abundance in diploid cells (Fig. 2a, b, Supplementary Figure **1**)  Supplementary Table 1

Genes (41): SLC24A3, SLC24A4, SLC24A5, SLC25A1, SLC25A10, SLC25A11, SLC25A12, SLC25A13, SLC25A14, SLC25A15, SLC25A16, SLC25A17, SLC25A18, SLC25A19, SLC25A2, SLC25A20, SLC25A21, SLC25A22, SLC25A23, SLC25A24, SLC25A25, SLC25A26, SLC25A27, SLC25A28, SLC25A29, SLC25A3, SLC25A30, SLC25A31, SLC25A32, SLC25A33, SLC25A34, SLC25A35, SLC25A36, SLC25A37, SLC25A38, SLC25A39, SLC25A4, SLC25A40, SLC25A41, SLC25A42, SLC8B1
Column: 41408_2023_863_MOESM2_ESM.pdf-459-SLC24A2
Caption: ~2-fold increase in global transcript abundance in diploid cells (Fig. 2a, b, Supplementary Figure **1**)  Supplementary Table 1

Genes (37): SLC25A44, SLC25A45, SLC25A46, SLC25A47, SLC25A48, SLC25A5, SLC25A51, SLC25A52, SLC25A53, SLC25A6, SLC26A1, SLC26A11, SLC26A2, SLC26A3, SLC26A4, SLC26A5, SLC26A6, SLC26A7, SLC26A8, SLC26A9, SLC27A1, SLC27A2, SLC27A3, SLC27A4, SLC27A5, SLC27A6, SLC28A1, SLC28A2, SLC28A3, SLC29A1, SLC29A2, SLC29A3, SLC29A4, SLC2A1, SLC2A10, SLC2A11, SLC2A12
Column: 41408_2023_863_MOESM2_ESM.pdf-460-SLC25A43
Caption: ~2-fold increase in global transcript abundance in diploid cells (Fig. 2a, b, Supplementary Figure **1**)  Supplementary Table 1

Genes (42): SLC2A14, SLC2A2, SLC2A3, SLC2A4, SLC2A4RG, SLC2A5, SLC2A6, SLC2A7, SLC2A8, SLC2A9, SLC30A1, SLC30A10, SLC30A2, SLC30A3, SLC30A4, SLC30A5, SLC30A6, SLC30A7, SLC30A8, SLC30A9, SLC31A1, SLC31A2, SLC32A1, SLC33A1, SLC34A1, SLC34A2, SLC34A3, SLC35A1, SLC35A2, SLC35A3, SLC35A4, SLC35A5, SLC35B1, SLC35B2, SLC35B3, SLC35B4, SLC35C1, SLC35D1, SLC35D2, SLC35D3, SLC35E1, SLC35H1
Column: 41408_2023_863_MOESM2_ESM.pdf-461-SLC2A13
Caption: ~2-fold increase in global transcript abundance in diploid cells (Fig. 2a, b, Supplementary Figure **1**)  Supplementary Table 1

Genes (42): SLC35E2B, SLC35E3, SLC35E4, SLC35F1, SLC35F2, SLC35F3, SLC35F4, SLC35F5, SLC35F6, SLC35G1, SLC35G2, SLC35G3, SLC35G5, SLC35G6, SLC36A1, SLC36A2, SLC36A3, SLC36A4, SLC37A1, SLC37A2, SLC37A3, SLC37A4, SLC38A1, SLC38A10, SLC38A11, SLC38A2, SLC38A3, SLC38A4, SLC38A5, SLC38A6, SLC38A7, SLC38A8, SLC38A9, SLC39A1, SLC39A10, SLC39A11, SLC39A12, SLC39A13, SLC39A14, SLC39A2, SLC39A3, SLC39A4
Column: 41408_2023_863_MOESM2_ESM.pdf-462-SLC35E2
Caption: ~2-fold increase in global transcript abundance in diploid cells (Fig. 2a, b, Supplementary Figure **1**)  Supplementary Table 1

Paper: PMC10247733 (part 13 of 15)
